Gene lists read by software from the paper's tables and supplementary files (Rummagene). Names were converted to human gene symbols, whatever the organism studied; row order is not kept.

Genes (667): CXADR STON1-GTF2A1L DCP1B IQCN RARA MIB2 DOCK2 LRP10 KDM6B FDXR PLCD3 CTIF ESPNL KCNC1 SHANK3 NECTIN4 INPP5D SNPH SPATA18 AJUBA GLS2 CDK20 ZNF844 WFIKKN2 TNFRSF25 SPOCK1 FZD6 L1CAM PSEN2 GRIK2 BSN MECP2 FBLIM1 DNAJB2 GJC2 UNC13D BNC2 ZMAT3 WDR81 DDR1 CX3CL1 LIAT1 KITLG SRGAP1 POM121C DNAL4 TCP11L2 CLCN4 RNF208 SOX5 TPST1 REM2 ARC BBC3 GAL3ST4 SEMA6C NRP1 PIM2 AOC2 DNAH1 GRIA2 FNDC5 KLHL24 LYST ZBED6 TOM1L2 MATN2 GLRX CLN8 PLEKHA2 RAPGEF4 ARPC4-TTLL3 SYTL1 CLEC18A VASN CIMAP3 PEX6 AHNAK2 PTGER1 AKAP6 SLC43A2 SNAI2 CDON DENND6B B3GNT4 PTCH2 GPR62 FAM43A PHACTR2 DIXDC1 PHLDA1 N4BP3 CDK5R2 ZXDA DMTN TMEM80 UPP1 HID1 CNNM2 CNTN6 PPP2R5B ULK1 SRGAP3 VAT1 STAT3 COL9A3 DMWD EDN2 TH TREX2 NBR1 WDR19 PDE11A KATNIP PTPRCAP ANKRD45 FAIM2 PDGFRA PLK3 FURIN AP5Z1 METRNL KCNJ9 SLC7A8 ARVCF ACER2 SRC HMCN1 KLHDC8B RXRA ACOT11 CYSTM1 CEL ENDOV ITPRIPL2 BCL3 MYO10 EVPL DNAI3 ISLR2 NRIP2 BMF TRPV2 NBPF6 C12orf76 CAP2 ANTXR2 EOGT SH3BGR HMOX1 GGN EFNB1 TRAK2 CHRD SDSL MBD5 OSBPL7 PLK2 PTGES3L-AARSD1 RRAGC DNAI1 SYT4 NCKAP5L DOCK6 PCDHB10 MCCC1 SSC5D LMNA BDKRB2 DLX2 ZFHX2 PAQR6 PER1 SP6 TFPT CFAP126 ZNF564 ABCA2 ANKRA2 TP53AIP1 TP53INP2 GAA DNASE1 PCLO GRHL3 FAT1 GPCPD1 MCF2L MAFA SYNPO H2AC6 AEN BBS1 TGM1 RIMBP2 TENT5A PRDM4 LSMEM1 PODNL1 MAST4 CDKL2 TENM4 CNGB1 TDRP MAPK11 RHBDL1 TBCEL PPARA PDE7B SLC4A3 ISCU SLC44A5 ZDHHC11 TNFRSF10B LGR5 CLCN7 OPTN APBA1 ANKEF1 FLCN RHBDF1 TRIM22 RERE SACK1H ARAP1 SEC31B SPRY1 HYDIN KAT2B IGSF11 GPR68 SLC45A1 KIF5A TNFRSF21 VWA5B2 ANKIB1 PCDHA12 NYAP1 ACBD5 NRG2 REEP2 GAS6 MEGF8 BOK OSGIN1 BLOC1S6 SERPINE1 NOL4L APBB3 NCAM2 BEGAIN JUP KLF3 KANK3 ROR1 WDR31 PNCK AHNAK ACTA2 PRSS56 MPP4 SEMA4B ZNF33B KCTD7 CCDC33 SEMA4G MCHR1 SUSD6 LRP1 NHSL3 ADAMTS5 HEXIM1 CD101 PLXNB1 FBXO6 TMEM151A RUSC1 SERPINB8 REV3L IGSF9B PPARGC1A CORO7-PAM16 PMP22 ST6GAL2 CYP4F2 CYB561 VIP ZBTB4 EPPK1 SGK1 ERN1 SYNRG RNF39 PLIN4 FBXO22 HHAT GPRIN3 PATJ PLXNB2 GBA2 ITPR1 ASIC1 KIF3B POLH LMTK3 PCDH7 BCLAF3 CLSTN3 SYNE1 GNS RRM2B ZNF862 PRKD2 GUCY1A1 BAX MROH1 FOSL1 TRIM39-RPP21 LCOR HS1BP3 ITPKB GOLGA6L1 MYCT1 ZSWIM8 FNIP2 NINJ1 MVP ANXA4 CALCOCO1 NACC2 ROM1 PAM CCDC184 SHROOM3 SCN2A PCDH1 NRIP1 EPAS1 ARHGEF3 DNM3 PRKAB2 NCALD PXN RAB36 PLAT CEP85L NRG1 TMEM63B ZSWIM4 CYSRT1 TSPAN11 AJM1 PHLDA3 GNG2 CA12 NCF2 TSSK3 PLXNA1 PTPRE AP5B1 CUL9 NR4A1 TMEM86B CPEB4 TNFRSF14 VWA7 PTCH1 PLEKHA6 KIAA1217 FBP2 RPS6KL1 CFAP91 YPEL3 CCDC191 ISG20 ARHGAP26 DOCK3 CIART RYR2 TPRG1L MUC13 TP53INP1 GBP2 LLGL2 SVIL SNN BBS12 BTG2 HSPB7 CFAP92 PRKCE TTYH3 TNFAIP2 RGL2 PCDHGA5 SGIP1 MAN2A1 BHLHE40 TCP11L1 PTCD1 MEAK7 ZBTB18 SPTB ABHD4 ABCA7 SPON2 NLRP1 LURAP1L DMPK SPRYD3 NATD1 CYFIP2 SIDT2 KNDC1 NR4A3 ARHGAP42 SESN2 CHIC1 MAGEA2B ANKRD65 RGMB INKA2 MAP1LC3A TSNARE1 SESN1 RAB22A H2BC21 VPS37D SLC44A2 HEATR5A PIK3IP1 GABARAPL1 ZBTB7B C14orf132 SATB2 PCDHA4 FHIP1A ADD3 HSPB8 PCDHGA1 TRIM5 SLC38A6 MAP6 CEBPA ZZEF1 MUC19 FAM89A CELSR3 APOBEC3C PDZK1 ADAP1 SAT2 KRT80 USP2 PCNX2 CRTC1 PCYT2 UAP1L1 CBLN2 RDH10 CHGA SH3TC1 PARD3B DNHD1 KALRN EPHA2 PCDHA11 XPC MNT PCDHA8 TMEM150A YPEL2 PCDHGA6 SLCO4C1 ZNF219 GPR37 RAB6D FBXO44 SDK1 ZNF727 GDF15 IQCE ACP5 TANC1 LRP1B CRCP DNAH7 FMNL1 TSPOAP1 ZNF792 GOLGB1 ZDHHC1 CELF3 ARHGAP29 ALOX12 NEU1 GADD45A AGRN ORAI3 NPY POFUT4 ADAMTSL2 SYNGR3 GPNMB HSPA4L DYRK1B NUAK1 DUSP4 DOCK5 SMIM14 HOXC13 GAREM1 PPP1R15A SCX RRAGD ITGB8 ZNF558 TAOK3 PDGFRB KIAA1671 RAB11FIP4 PROS1 EDA2R RELN TNS1 ARID3A FAM78A PCDHGA4 DOCK10 CACFD1 IP6K3 VPS13C PIDD1 POPDC2 CYP4F3 PYROXD2 INSYN2A PLA2G4C KCNH8 PIP4P2 SLC25A42 MFSD6 MGRN1 EDNRB LSP1 RUNX1T1 CEND1 THSD4 TAFA3 ABCD1 MGAM SCG2 FGF1 EPHA6 CHRNB2 LTB4R PCDHB9 SPRED3 PLCL2 ANK3 FBXO10 TMEM278 SIGLEC14 FOXO4 FOXD4 FBXO32 HSD17B14 PRODH RPS27L PFKFB2 SDC2 RPS6KA6 ARMCX1 ARSJ CPEB1 ARHGDIB PGF DENND4A PSD3 MUC1 NPR1 FRMPD2 INSYN2B SAMD14 SHC1 TRIM4 MTHFR PLCL1 FBP1 PARP10 ASCC3 POU3F1 CCDC188 PPARG CES2 TMEM8B PLD5 TSC1 LTB4R2 CARMIL1 PLXNB3 NYNRIN AVL9 ARRDC3 NPC2 ZFYVE26 LMLN TTC21A B3GNT8 C15orf62 PBXIP1 MPZ SQSTM1 CFAP263 DOCK4 RSPH4A TSTD2 DGLUCY MAN2B2 ZNF737 MUC2 POC1B-GALNT4 FAXDC2 DNAJB4 ABAT RORA GTF2IRD2B CREBRF PLCB1 GAB2 STK36 PDE4C RGL1 PLEKHG5 NUPR1 RET IGF2R RENBP MAMDC4 LRRC37A ITGA3 DRAM1 WWP2 DUSP6 CSPG4 CLEC18C MAPK8IP3 IER5 PTGIR TRIAP1 SIRT2 INPP1 C4B_2 RPL17-C18orf32 CDKN1A TTBK1 SPEF2 YPEL4 CLBA1 PODN FAT4 CMBL UBE3B UHMK1 DUX4 LIF NOTCH1
Column: thnov09p0986s2.xlsx-D_-_Upregulated_Genes-List_of_UPREGULATED_genes_in_Isl1_KD_SH-SY5Y_cells_log2FoldChange_ISL1-KD_vs_ctrl_0_5_p_0_05
Caption: Supplementary table 1  Click here for additional data file

Genes (1264): COL26A1 AASDH KIF13B SLC8A1 RUNX1T1 LEMD3 PRSS12 CHST15 KCTD7 KRAS OLA1 PTPRE BORA KDM4C ACTR2 USP25 KLF12 MAP2 DOK6 SDK1 SMYD2 PIK3R1 POLD3 MEX3B CRCP DIABLO NFATC1 FIGN CHGB MAT2B SULF2 RAPGEF1 SOBP KIAA0319 TRHR MYO1B PDE7B ELAVL2 PLD5 TDP1 NR2F2 NOL8 SGIP1 ABITRAM DERL3 SLC9A1 DCN SCARB2 STAT1 RIMBP2 TOX EIF3H TRABD2B CDC42EP3 SPATA4 B3GNT4 SYTL4 PRMT6 FOXO3 GPR75 ADAMTS17 PSMA8 PDIA5 TMPPE BBIP1 ARHGAP24 GRIA3 CLEC16A HSD17B12 WT1 CHRM3 C18orf32 MID1 CD80 FILIP1L KIF26A PSMD6 SLC35A3 SPSB4 NIPSNAP3B PKIA DCLK1 MAP10 TCF7L1 LRMDA VAV2 WDR19 PPP1R13B TUBGCP3 HAPLN2 KLHL13 FAM170A SRGAP3 CDH8 TENT5A CYP2J2 OTULINL ADAMTS5 ENOX1 FLT1 ENO4 CNTLN CACUL1 CSTF2T CNTN3 INSYN1 DNAJC10 EXT1 SSUH2 MYLK3 HDGFL1 NCALD SCN2A ZNF792 BBOX1 WDFY3 TUBG2 FTHL17 HS3ST5 BCL2 GALNT7 BCKDHB GABRG2 PSAT1 FZD7 SORBS2 GARIN4 CYP20A1 PCSK1 PNISR WIPF3 PRCD IL7 ITGA9 C1orf94 ADCK1 PNOC FBXL17 STAC HSD17B3 GPC3 PCBD1 NELL2 LHFPL2 IL10 DENND4A PDZRN4 VAPB RAG1 PGAP1 DBH EFNA5 SEMA5B RBM26 PBX1 GATA3 PTPRD CLCN3 STK39 KRT19 CNKSR3 PDHA2 ORC2 RXRA CACNB2 GRK5 CDK6 DHFR2 IL17RD ST8SIA4 ENG TCF7L2 PAPSS1 SEMA3D CCR7 SERTM2 ENAH SIAH3 SLC25A24 RGS1 IQUB DAB2IP PPFIBP1 TTI1 PIF1 WDR75 FBXW8 RGS13 CYYR1 TENM3 AGTPBP1 NME2 NAV3 EPAS1 LEPR CBLB LRRC8D KLHL32 LRCH1 LPAR3 NARS2 PIPOX SERP2 RBMS1 JAK1 RERE ZBBX MTCL1 TACC2 ADAMTS20 LRRTM1 SIPA1L2 LYN THSD7A FAM133B RGS20 ETS1 ETV6 TMX1 FIBIN ZNF608 NDUFAF2 LINGO4 COL1A2 ARL4C ARK2C SPIRE2 MYH15 DGKB CD96 BCAR3 CYB561 CDK8 FAM91A1 ICE1 NFASC NOCT XPR1 SH3BGRL2 DUSP16 CSRNP3 CSRP2 CDH2 ACOT12 TFAP2B TAOK3 PFKP HAND2 RNLS TSN YPEL2 PARP1 PMFBP1 HIPK2 DYRK2 NABP1 LMO4 APBA2 TLE6 NRIP1 RPS24 FRMD7 PHACTR2 AMOTL1 FHIT MMP28 AMN1 MC4R SH3KBP1 REG3G CACNG1 NHS IBTK SACS SPATS2L AMD1 PCM1 SCHIP1 ARHGEF3 MATCAP2 HNMT ADGRL2 HEMK2 NRCAM PITPNB PCDH9 KRTAP19-8 GPC5 CNTN4 DCAKD CCDC190 IL22 GCFC2 DTWD1 FRS2 SHISA3 TMEM101 TNNI3K DCAF4L2 FAM193A GNPDA2 EEFSEC GMDS SYT1 SLC44A5 LRRC7 ZNF235 FAM163A MAN1A1 CDH7 CHDH TANK PSMB7 PRDM5 GALNT17 GDNF RORA TSPAN7 HAND1 FOXC1 EFCAB9 ERC1 MAB21L1 WDR44 KLKB1 UBP1 PACRG ATP13A2 INSM2 DNAH10 ZFP36L1 SPARC ROBO1 TNFRSF19 SLCO4C1 PARD3B FNDC9 GNB1L LRP1B FAM89A SPECC1L CRISPLD1 SORCS1 GFRA2 TMTC2 NXPH1 SMIM20 PTCHD4 IGFBP5 ICA1 C14orf132 BAHCC1 CNTN1 PJA2 JARID2 PSME4 TBC1D9 FAM78B HDAC9 FAM204A PDE4B GRM7 HS6ST2 NBN KCTD12 ANKRD7 PTGIS ZEB1 CREB5 GSTP1 MEGF9 CDC26 FSIP2 LAPTM4A KAT2B PLCB4 PKP2 SLC10A4 WDR25 CHSY1 DUSP2 RMDN3 CDCA7L PGF TXNRD3 MCTP2 STPG4 LMBRD1 SLC25A26 SLITRK6 EEF1AKMT1 CHRM2 LIN52 CDK14 CMTM4 GGACT GDAP1 DNAH8 CREB1 EPHA6 PTX3 CACNA2D1 AGTR1 ZC3H11D NEBL PLXNA4 POPDC3 NDST4 INTU IDNK ETV1 CSNK1G3 NR3C1 STMN2 CAMK4 MED28 HSPA4L UBA3 COLQ SMOC1 MAP3K14 DNAI1 HTR1E DYRK1A CDC42EP2 PCDH15 ARID5B HMGB4 THAP2 ZDHHC20 CDON ZP4 ANKRD29 ANKRD60 FAXDC2 EDN2 TRIM45 ALDH1A3 FYN PSME3IP1 SLC16A9 OTOL1 CMTR1 FREM1 SOCS6 SNX3 CHRNB4 RASL11B TMPRSS5 TFRC TEAD1 IRF2BPL ZNF195 KITLG ARL2BP FGFR2 TSLP GALNTL6 INSM1 C9orf72 FOXN3 RAMP3 UTP15 BACH2 CNNM2 AFAP1L2 EXT2 PURG SCG5 PLAT TMEM135 CRY1 ARX ARHGEF28 SETBP1 CD47 CTNNA2 BCHE GNAQ GFRA3 ANK2 LRRN2 ACKR2 LDHD MRPL46 CCDC14 SPTSSA C1QTNF7 MYB LRRC74A CRISPLD2 TBPL2 PLCB1 OGFRL1 NANOS1 SCIN SIPA1L1 ADGB MBNL2 NSG1 IQCJ C16orf78 BHMT LGR5 NTNG1 RPS6KA2 MUSK BAG3 MLLT10 ADORA2A CDH17 ZNF704 SCML4 MICAL2 ZFPM2 RAG2 IFI44L CPLANE2 RFX3 UGT8 TRPS1 PRKCH CALB1 AAGAB NFKBIZ GPR151 ATP5MJ NEURL1B LARP1 KRR1 DHRS12 CNTN6 TPM1 FRAS1 SDC3 SGCE ABCB5 NCOA1 NAV2 LMO1 TIMP3 CPNE8 MTR MED27 CPED1 EYA1 LIMD2 ASTN2 CEP164 SNRPB2 HPS1 COXFA4 ATG101 ICOS ZNF804A IFRD1 PAQR6 CAPNS2 PITPNC1 ZMYM1 COBLL1 CYTH1 TSPAN5 ATP11C RAB3GAP2 HIRA ESRRG MAP3K13 SNTB1 POC5 PROX1 CLIP4 CLXN SESN3 OPRM1 MAML3 PHLDA1 C8orf48 PDE3A VTI1A CTNNB1 CCNL1 CAST MCTP1 BUB3 LMO7 TECRL TMEM229A VWA5B2 RBMS3 AKAP6 GALNT2 REEP3 GADD45A NAA11 EML4 DEGS2 SRGAP1 SLC12A3 VEGFD CHGA TFAP2D LAMC1 C1D PLEKHA5 MAP3K7 RNF111 GRAMD4 STMN1 FAM76B DCTD KIF21A PHOX2A AFF3 CYB561D2 SLC6A17 RARA GIMD1 PTH2R SLC19A1 PPP2R1B CHN1 PPARGC1A SEC24D DUSP6 PARP12 PTGFRN DIPK2A SLC38A12 DPYSL5 TNS3 TCF7 GLCCI1 RERG C6 STAU2 IGFBPL1 LNPK TANC1 ELAVL4 EPM2A DDX18 KCNH2 SEMA6A GASK1B GNPNAT1 AMER3 MTUS1 CCDC33 FBP2 AUTS2 POPDC2 IMMP2L PABPC4L DHX40 PRMT3 ALCAM AGTR2 ESRRB SLC4A8 CCDC102B STARD13 HACE1 SMTNL2 PTPRR PLA2R1 FHOD3 DOK4 SACM1L CCDC196 GYS2 LRP6 NBAS EML1 NEIL3 PPM1A SPOCK1 NDFIP1 CRACD ZFX ALOX15 RETREG1 CCSER2 SH2D1A NSMAF TSPAN9 ADGRL4 MKI67 SH3D19 OXTR ITGAV GBP4 NOC2L PPME1 SFMBT2 C7orf33 TMOD1 ASXL3 ADAT2 PLAC1 SNRNP35 ASS1 SRRM4 RAB28 ANO6 ANKRD44 FGGY FAM222A CAVIN2 TENM4 BTBD16 PTPRJ NR3C2 TERF2IP LRRN3 KHDRBS3 FHL1 HK2 CFAP20DC IFNGR1 ARB2A C8orf88 PEX5L SMYD3 ARID1B GRIA4 ASTE1 EEIG2 MBL2 PDE5A CLINT1 LMOD2 ZC3H15 DPYSL3 CAPZB GPR37 FAM167A GHRH RELN MAP3K1 ZNF717 CBFA2T2 BMP5 NAIF1 HAS2 SFRP1 GAREM1 CEP152 UBE2U NOL11 LYPLAL1 NCK2 DCLK3 TENM1 OCA2 KCNQ2 SETMAR PBX3 LYZL1 DBX1 CD5 DOCK5 TMEM196 FHIP1A PPP2R5C ZNF536 TXNDC16 COL22A1 GHSR CEP135 TRDMT1 ERC2 PTGER2 NPY DCP1B SERPINE2 SGK1 ODF1 PDE4D ANTXR2 HECTD2 LAYN TP63 TLX3 CDH11 FLRT1 C1orf87 MCC SNAP91 PDE10A MGAT4C TYRP1 IRF2BP2 PCCB SNX25 RAPGEF2 BDNF CABCOCO1 PGRMC2 ADAM12 LIMCH1 FOXP1 VAV3 SENP6 STX12 MAPK1 RPRD1A TACR1 SATB1 NTPCR TMC2 DAOA SEM1 RNF34 MFSD6 MAP4K4 LYPD6 SETD4 SHLD1 KLHDC4 RASEF SEMA6D SHQ1 PACRGL PANK3 EBF3 GLS BRIP1 SP1 FGF7 UNC5A CDH6 CCDC182 ALK PSD3 TRIM2 ACKR1 APCDD1L ABHD2 IFI44 USH2A SERTAD4 RASL11A TLE1 FAM13A CPQ PRL SMCO4 MTRES1 ANO5 PYGL BET1 PARVA ITPR2 CDPF1 MYH10 PCLO GLT8D2 ABCA1 RORC CSTPP1 HMBOX1 NEK1 ITM2A HACD4 BRINP3 SELENON SMAD6 RPS6KC1 TBC1D4 SPOPL TMEM132D ABCA4 AGO2 SPATA31D1 VWC2L FBN1 RNF152 HNRNPL MYO3B TGFBI DLG1 EYA4 PTCH1 ZNF365 MEIS2 CLK3 FAM171A1 XKR9 IRAK1BP1 SKP2 SIPA1L3 MYO18B TMEM38B LPAR1 RFFL KCNB1 NELL1 KCNG1 NYAP2 HAPLN1 CSNK1G1 CTBP2 LANCL2 CTNNA1 PXDNL CAPN2 FCHSD2 DMAC1 TRIB1 HTR4 ISL1 MRPS27 KCTD16 NOP56 RIOK1 C11orf96 CGGBP1 SPMIP6 NECTIN3 RNASEH2B PLXNA2 PCDH18 SYN2 PRDM8 BCL2L14 CD34 DPYS PPM1E BMPR1B SYNPO2 DOCK4 SYBU EPS8 KIZ PACS1 TOM1L1 SLC2A1 ARHGAP26 FAM184A ST6GAL2 EDEM1 TLE3 SMAD1 MAGEB18 TMC5 GAB2 SCAND1 WNT11 KIF26B MCM3 AOPEP COLEC12 MIX23 PALLD ZNF423 TET2 UBE2E1 ADGRL3 CLU NEFL EMC2 AEBP2 TGM2 KIF2B TLE4 RTN1 FAT4 WDR72 GPR155 MECOM SEMA3A ADAMTS2 FEZF2 TPD52 GPC6 NR1I2 BEND5 PSMC1 CYP26B1 TCF4 DKK1 KIAA2013 SMG6 ECT2L ITPR1 CENPW NRXN1 JDP2 ZNF609 NFIB NOS1AP TNPO1 SEMA3C ALPK1 LDLRAD4 KIAA0825 UNC5C GRIK2 CPB1 COMMD9 EIF2AK3 IFT22 EFR3A GALNT16 NRSN1 CYRIA LANCL1 LRRN1 CPNE3 NUDT12 PTPRO SLC66A1 MSRB2 NPS ETAA1 PRKCA VLDLR ORC5 ATF7IP DENND1B IL15 MAMDC2 UBE2D2 GNA14 GHITM PRLHR RBM43 SPRY2 ABCA12 CHCHD3 AQP6 GAPVD1 AGPAT4 MTNR1B NELFCD ANXA1 DMRTA2 COL6A3 FAM3D DACH1 GBX2 DGKI ACTRT1 SLC6A2 EDNRA TSHZ2 FRMD3 BOC KCTD18 NOD1 PRCC SNRK ADAM2 NEUROG2 WNT5A ANO3 TRAK2 C2CD4A PTEN SVOPL DCP2 RAMP1 SHD CD180 SLC2A13 FAM107B RYR2 SUGCT FNDC3A SCG2 UBE3C TWIST1 SCAPER BMPER RNF150 CTSL C12orf42 NT5DC2 MSI2 MAPKAP1 HGF LMNTD1 FHL2 KLF13 MEP1B CYRIB MGAT5 RGS5 PFN2 ACO1 MYO16 DCLK2 RBKS RARB ARRDC3 PLPPR4 GPR68 PLCG1 NEO1 MGST2 ERCC6L2 TSPAN12 CERS6 ABHD5 CHST6 KCNK9 PRSS35 NTRK1 POFUT3 KCTD1 PMM2 HHAT NPAS3 ELMO1 DLG2 RRM1 CXCR4 TRAF3IP2 HSF2 RSU1 TBC1D2 ELOVL6 FGF18 TUT7 C18orf21 DDX10 ZBTB18 RIT2 BANK1 DEPDC1 SVIL L1TD1 KCNH8 NOL4L GPRC5A ACTN1 DNAJB8 CDC7 RAMAC MTFR2 CDIN1 PRR16 NR1D2 ABI3BP MMD IQGAP2 FGF2 TMEM9 CIROZ SLC38A1 COX4I2 SLC45A4 MB21D2 COL11A1 DAPP1 IGFBP3 KCNK2 MPC1 PLEKHA7 MPDZ TRAM2 BCDIN3D COL19A1 USP13 GALNT6 MYRIP EDN3 CTH RAB39A ARHGAP29 ARSD USP31 SH3BP4 ANKRD55 IPMK POU5F1B SLC13A1 FAM50B HASPIN MT1HL1 CA5A IGSF21 RSRC1 RPA3 LMBR1 MAN2A1 EBF2 SH3GLB1 SCN9A TES MMP16 SLC7A14 ITGA4 DST IL34 TTC8 TMEM108 SSH2 ITGA2 SLC39A10 PHF14 VPS53 GCH1 TENM2 GBE1 AKAP13 PRR23E DUSP10 SQOR CDC50B GJA10 PDZRN3 CHST7 VGLL4 RSPRY1 PTPRG MAB21L2 KCNIP4 FAT3 CACHD1 PTPRK SBF2 ASAP1 MDM4 NOX3 RAPGEF4 IRX6 RAPGEF5 PRTG NR5A2 CCSER1 TGFBR2 TSEN15 TMEM100 TFDP1 NBEA GRWD1 MGARP PCDH20 DUSP29 CRB1 TSHZ3 ROBO2 MSANTD4 PRICKLE1 MRPS10 FMN1 SLC6A15 ZPLD1 TSEN2 PLPP3 FUT9 NACA2 CLPB DOK5 RGS18 QDPR NRBF2 CDKAL1 BICD1 ADAMTS3 POLN URI1
Column: thnov09p0986s4.xlsx-A-overlapped_peaks_of_ChIP-seqs-Unnamed_10
Caption: Supplementary table 4  Click here for additional data file

Genes (213): ARHGEF4 ISL1 RUNX1T1 TAOK3 FHIP1A CEP152 ENOX1 CHGA SNX6 DPF1 CDKN1A FAT3 FMNL1 TMOD1 SH3TC1 NUF2 MYLK NRG1 ZBBX ATP8A1 STMN1 PLK4 SGIP1 DPH6 RAD51B SCG2 SPRY1 MB21D2 TLCD4 PLAT CSRNP3 DGKB LYPD6 TMTC2 RERE DNAI1 MCC DOCK4 RPA3 BICC1 POLD3 NCAPG NCALD PDE7B ERO1A GRIK2 LSMEM1 PTPRR CDH11 CENPW ARRDC3 GADD45A CCDC33 KCNG1 LPAR1 KRT80 XRCC4 EDN2 TENM3 TRAK2 BBIP1 PPM1E CYB561 CDH7 EPHA6 KIAA0319L MYH10 SNPH ETAA1 CDK20 PLPPR4 NELL1 ARHGAP29 CP BORA BEND3 ANK3 DUSP23 PCLO PPP2R2B RIPPLY2 CPNE2 NXPH1 ASTE1 MAP2K6 NEIL3 AKAP6 UNC5C STMN2 SATB1 CDC7 NPY SDC3 KCNH8 GPC6 PTPRE PLD5 LMO1 SDK1 SLC44A5 ANTXR2 BRIP1 SPOCK1 INSM2 EPAS1 MYO10 COL5A1 ABCA4 CDKN3 RGS5 RIMBP2 MAN2A1 ADAM12 NRXN1 BOC CTSH IRX3 PRSS35 STAT3 PIM1 ARHGEF3 SERPINE2 PARD3B CLASP2 LGR5 CENPO GPR68 REPS1 FADS2 PCDH9 DLG2 ITPR1 BMPR1B PSD3 RPL22L1 LUM IBTK CNNM2 CDKN2C MBNL2 PTCH1 CPNE8 SCD5 HHAT FGF7 AGTPBP1 SMCO4 PHACTR2 ROBO2 FAIM2 SH2D3C KLHL32 CDKL2 SOCS6 RORA SLCO4C1 KITLG MAD2L1 CIT FAM89A FUT9 PTX3 PDE11A SLC1A3 CRCP MYH15 ARK2C MACROD1 LRRK2 GPR37 GPNMB CBR4 NFIB PPP1R3C CNTN6 DCLK1 NRCAM KIF21A CDON TENT5A SESN3 POLE4 ESRRG DCN TNFAIP8 CTBP2 ZAP70 SNAI2 KIZ GAB2 PHLDA1 POPDC2 LRRTM4 DNHD1 BET1 KLHDC7B CDCA7L TANC1 LRP1B TENM4 FRAS1 DNAH10 DUSP6 MSRB2 C14orf132 MYO18A SLC4A11 TRIM2 RYR2 SVIL RRM1 GAS1 IER5
Column: thnov09p0986s4.xlsx-B-co-targets_of_ISL1_and_GATA3-Unnamed_5
Caption: Supplementary table 4  Click here for additional data file

Genes (111): TRIM2 CENPW DPH6 MSRB2 MCC MYH10 ETAA1 INSM2 ATP8A1 MACROD1 KIZ DPF1 PRSS35 PTX3 CTSH CDKN2C BICC1 PPP2R2B SLC1A3 FGF7 BORA KIAA0319L KIF21A MYLK CDH7 STMN2 RGS5 ISL1 LMO1 ENOX1 DGKB SESN3 SATB1 XRCC4 FAT3 SOCS6 PIM1 NXPH1 TNFAIP8 SH2D3C CEP152 DCN SNX6 FADS2 TLCD4 CBR4 NCAPG CDKN3 TMTC2 BET1 ARHGEF4 CSRNP3 CPNE2 MAP2K6 MAD2L1 SMCO4 LYPD6 MBNL2 RIPPLY2 PLK4 NRXN1 RAD51B PPM1E GAS1 LPAR1 RPL22L1 CDC7 LUM UNC5C BOC CDCA7L FRAS1 NUF2 MYO18A AGTPBP1 CDH11 SCD5 BBIP1 PCDH9 SDC3 RRM1 TMOD1 ARK2C BEND3 CTBP2 REPS1 ERO1A FUT9 POLE4 DUSP23 CIT NRCAM TENM3 NELL1 NEIL3 IRX3 STMN1 ESRRG KCNG1 SERPINE2 ASTE1 BMPR1B CENPO POLD3 PLPPR4 NFIB RPA3 GPC6 IBTK BRIP1 CLASP2
Column: thnov09p0986s4.xlsx-C-DOWN_co-targets-Unnamed_5
Caption: Supplementary table 4  Click here for additional data file

Genes (102): EPAS1 GPR68 PDE11A SVIL MYO10 PHACTR2 ANTXR2 SDK1 SH3TC1 PSD3 DNHD1 FAM89A CHGA PTCH1 GAB2 FMNL1 NRG1 TENM4 PCLO AKAP6 PTPRR DNAH10 KCNH8 SPRY1 PTPRE CDON PARD3B ARRDC3 NCALD TENT5A ITPR1 GPR37 PLD5 EDN2 TRAK2 MAN2A1 RERE POPDC2 ARHGAP29 SGIP1 SCG2 DUSP6 KLHDC7B KITLG CNNM2 TANC1 ABCA4 SPOCK1 GRIK2 PDE7B FHIP1A MYH15 CDKL2 CYB561 FAIM2 ROBO2 CRCP LRP1B KLHL32 RYR2 DLG2 SLC4A11 COL5A1 EPHA6 SNAI2 ANK3 PLAT STAT3 ARHGEF3 ZBBX ADAM12 GPNMB CNTN6 CCDC33 DOCK4 SLCO4C1 PHLDA1 ZAP70 RUNX1T1 GADD45A RORA NPY KRT80 CP LRRK2 CDKN1A MB21D2 RIMBP2 SNPH C14orf132 DCLK1 LRRTM4 DNAI1 IER5 LGR5 LSMEM1 PPP1R3C CPNE8 SLC44A5 TAOK3 CDK20 HHAT
Column: thnov09p0986s4.xlsx-D-UP_co-targets-Unnamed_5
Caption: Supplementary table 4  Click here for additional data file

Genes (308): CSE1L PRMT1 HP1BP3 MRPL11 CCNB2 EIF4EBP1 KIF20A VAT1 TEX15 BUB1B NEIL3 EDNRB RPS6KA1 YPEL2 LSP1 CMSS1 BTG2 EXO1 DNHD1 POLE2 TNFAIP8 PTBP3 NHP2 PODN PDE7B INCENP RAD54B SNX9 SERINC3 ERCC6L UHMK1 OIP5 KAZALD1 KIF3B EOGT PARD3B PSRC1 CHAF1A PTTG1 ARHGDIB BID CENPK GINS2 DOCK10 FBXO44 HAUS7 NPC2 ECT2 RAD18 PTP4A2 FMNL1 SPC25 ANP32B CYSTM1 PDZK1 HDGF APOBEC3C PCLAF MRPL33 PMP22 SLC4A7 PPP2R3B GABARAPL1 UPP1 PROS1 POLQ MDH2 E2F1 COCH TOM1L2 CCNB1 KIF11 NSD2 MCM4 ZGRF1 MIB2 CENPV SHTN1 NUDT11 SCG2 RPL22L1 CDK1 DNAJB2 XRCC2 HSPB8 KLHL8 RAB27A HELLS ATAD5 MTHFR BLM TNFRSF14 TMSB15A TRIP13 KLHDC8B CDC45 NCAPH ZNF219 RGL1 CENPA SMIM14 UGCG MIS18BP1 GBP2 DLGAP5 AURKA SGK1 ENDOG HIPK1 INPP5D CKS2 GEMIN6 LSM4 PAICS UHRF1 MYC DRAM1 OPTN PBXIP1 TFAP4 TICRR HEXIM1 UNC13D CDCA4 PPP2R5B HASPIN SLC37A4 PIK3IP1 TNFRSF25 IDH2 NONO DCN HLA-C RNASE4 TTK TXNDC12 BCL3 H2AX ANXA4 PFKFB2 ARHGAP42 ESCO2 H2AZ1 BUB1 ORC6 FKBP9 TONSL ITGA3 CDCA7 DEPDC1B TRIM22 MBD2 ISCU PLA2G4C BIRC5 UBE2C KIF4A SVIL ORAI3 KIF23 NCAPG PRIM1 POC1A RSPH4A TPST1 SERPINB8 TPRG1L CCNA2 EMP2 DSCC1 STAT3 LEF1 KIFC1 NDRG2 MYLK TYMS HAUS1 CENPH RGL2 NUP35 MACROH2A2 FAM78A UEVLD EPHA2 CHEK2 RNASEH2A GMPS LRRCC1 POP7 ASF1B CDCA2 NETO2 LMNB2 SUSD6 CGNL1 ADD2 CHEK1 MCM8 ZBTB4 CCNB1IP1 RMI2 MCM7 MCM2 SNRPG MAP1LC3A SYNRG POLD1 CHAC2 RANBP1 UBE2S GMNN TNFAIP2 MATN2 MCM3 LYSMD3 EDA FBXO5 RNF157 CDKN3 GADD45A GTSE1 LSM6 INTS7 MCM10 KIF15 PTMA POLR3K ABCA7 LYST TTLL12 FAM216A KIAA0319L MTHFD1 VRK1 MAP2K6 CENPE RRAGC NOA1 KLF2 PLEKHG5 DOCK2 NCAPD3 RAD51 NRG1 HJURP AEN CYBRD1 C7 CENPF DTL MCM5 PLK1 CLN6 CLSTN3 CENPM TMEM97 CCNE1 PLK4 UBE2T CENPU MND1 LASP1 GPNMB IPO5 KIAA1217 DBF4 DHFR PCNA SQSTM1 RFC4 FUOM CYB561 WDHD1 TPX2 MTRF1 SACK1D PXN TAOK3 EMC9 TMBIM6 RTKN2 CENPN FAXDC2 C4orf46 PIMREG MVP IQGAP1 INPP1 SRSF7 CDT1 TMEM80 PBK FANCD2 DTYMK IQGAP3 HMGB3 SAPCD2 TRPV2 TP53INP2 PRTFDC1 MAN2B2 SIDT2 DDIAS MCM6 KIF22 NBR1 HAUS8 PJA2
Column: thnov09p0986s5.xlsx-A-Common_downstream_genes-List_of_common_dowstream_genes_of_ISL1_and_MYCN
Caption: Supplementary table 5  Click here for additional data file

Genes (29): XRCC2 PAICS RGL1 PRMT1 ECT2 PLEKHG5 PTMA NRG1 RPL22L1 YPEL2 RGL2 TTLL12 CENPU TNFAIP8 HASPIN HAUS8 ZNF219 HDGF TOM1L2 LMNB2 PJA2 FAXDC2 GADD45A CGNL1 ZBTB4 SNX9 NCAPG CENPE CDCA7
Column: thnov09p0986s5.xlsx-C-Common_targets-List_of_common_targets_of_ISL1_and_MYCN
Caption: Supplementary table 5  Click here for additional data file

Paper: PMC6401405 (part 2 of 2)
